Source: Rummagene, which extracts columns of genes from supplementary tables. Genes are given as human symbols even where the study used another organism, and not in the table's order.

Genes (178): AKAP13, CDH2, DCAF16, IFTAP, FAM110B, GRN, TXLNG, DCAF8, PPP2R1A, SSNA1, EEA1, USP36, VRK3, ABI1, DCAF11, WDR70, CYFIP1, SLC25A17, FAM110A, MRFAP1, MYO1B, ZC3H7A, HSPA5, NSD2, ARK2N, RTF1, CYFIP2, RAD18, PHIP, CTNNA1, EEF2K, UTS2, NOL11, AKT1S1, COPS7A, ZNF512, PUM3, MTHFR, RBM28, NOC3L, PPP2R2A, E2F4, GNL1, SPAG7, CNNM1, CTNNBIP1, COPS5, TEDC2, AATF, RPL7L1, CFAP210, CDC34, RSL1D1, PLEKHA7, HSPA6, SALL2, UHRF1, UBE2O, PSMB7, DLD, SMARCE1, PUS7, DDB1, RFC5, RPL13A, VCL, BRK1, DUSP3, MACROH2A2, EDEM3, IFT172, ECD, ZBTB21, IFT38, MACROH2A1, HSPA2, NOC2L, SIRT1, COPS2, HSPA4L, OSBPL1A, APC, AHCTF1, DMD, ANKRD54, TXLNA, DDX51, CEP112, STXBP4, CTNND1, HSPH1, PPP2CB, PWP1, NSD1, CHD1, HSPA9, COPS7B, LIMD1, SMG5, ECT2, WDR46, WDR75, BAG5, ABI2, RRP1B, ZBTB33, NHS, GPS1, CENPC, RRP12, FTSJ3, BIRC6, GATD1, DDX49, DNAJC17, CTNNB1, NUP42, DDX24, EID2, ATAD2B, LPP, PPP2R2D, APOBEC3C, ZNF384, NHSL1, METTL17, GNAO1, PKP4, PSMD13, CTR9, PHF8, NHSL2, PSIP1, ZFYVE16, CENPV, DNTTIP2, PAGR1, PPM1G, ARVCF, ATG4B, ANKRD2, PPP2R3A, LZTR1, MKI67, ZNF622, IFT88, COPS8, SNTB2, RPL18A, BAZ1B, CDH1, HSPA4, RNASEH2C, PHACTR4, ARHGAP21, HSPA1A, CTNNA2, PDCD11, NCKAP1, RAB3GAP2, ZBED1, JUP, IFT57, HSPA8, KANK1, COPS4, COPS6, IFT70A, ASTE1, MPRIP, PARS2, BACC1, TRIP12, ARIH1, UBE2R2, TLK2, PNO1, IFT74
Column: 44319_2025_585_MOESM3_ESM.xlsx-MS_data-Dataset_EV1_Mass_spectrometry_results_analyzed_by_MaxQuant_and_DEP2_package

Paper: PMC12635394
